Paper: PMC12460102
Gene lists read by software from the paper's tables and supplementary files (Rummagene). Names were converted to human gene symbols, whatever the organism studied; row order is not kept.

Column: DataSheet1.pdf-0-GENE
Genes (9): ALK, ERBB2, HNF1A, MAP3K7, PKHD1, PTEN, PTPRD, SAMD9, TP53
